Gene lists read by software from the paper's tables and supplementary files (Rummagene). Names were converted to human gene symbols, whatever the organism studied; row order is not kept.

Genes (9): AFP, ATP5MK, BSG, CP, EGFR, HP, L1CAM, PON1, SERPINA1
Column: v1.xml-TABLE_2-Fucosylatedbiomarker

Paper: PMC9097813
